Paper: PMC7329587
Source: Rummagene, which extracts columns of genes from supplementary tables. Genes are given as human symbols even where the study used another organism, and not in the table's order.

Column: NIHMS1547622-supplement-2.xlsx-S_Table_1-Supplemental_Table_1_Analysis_of_152_cancer_susceptibility_genes
Caption: for the ATM gene was detected as well as a germline ATM variant (c.C146G;p.S49C) (**Supplemental Table 1**)
Genes (16): ATM, ATR, BRCA1, CDC73, CEBPA, COL7A1, DICER1, EGFR, ERCC2, FANCM, JMJD1C, MAP2K2, PRDM9, RECQL, TP53, TSC2

Column: nihms-1547622.nxml--Gene
Caption: definitively pathogenic35. Additional germline and somatic alterations identified in single cases are shown in **Table 3**  Somatic mutations in other genes in the MSKCC-Impact panel (468 genes)ATMCDC73MAP2K2RBM10ARID1AFLT3EGFRTP53
Genes (8): ARID1A, ATM, CDC73, EGFR, FLT3, MAP2K2, RBM10, TP53
